Paper: PMC5073433
Gene lists read by software from the paper's tables and supplementary files (Rummagene). Names were converted to human gene symbols, whatever the organism studied; row order is not kept.

Column: 12885_2016_2856_MOESM1_ESM.docx-0-Biomarker_name
Genes (8): AGR2 EN2 GDF15 MME MSMB SIK2 SPON2 TMPRSS2
